Paper: PMC12672806
Gene lists read by software from the paper's tables and supplementary files (Rummagene). Names were converted to human gene symbols, whatever the organism studied; row order is not kept.

Column: 41467_2025_65848_MOESM1_ESM.pdf-2-Target_gene
Genes (11): ATF4, COL1A1, COL1A2, COL2A1, COL3A1, COL4A2, COL6A3, FGFR1, FN1, MMP14, MMP2

Column: 41467_2025_65848_MOESM4_ESM.xlsx-Fig5-Unnamed_1
Genes (5): ATF4, COL6A3, FGFR1, FN1, PDGFRB
